Paper: PMC12880234
Source: Rummagene, which extracts columns of genes from supplementary tables. Genes are given as human symbols even where the study used another organism, and not in the table's order.

Column: pai-11-039-s01.pdf-6-HLA-DR
Genes (6): CD14 IL3RA CD86 PTPRC CD68 SELL
